Gene lists read by software from the paper's tables and supplementary files (Rummagene). Names were converted to human gene symbols, whatever the organism studied; row order is not kept.

Genes (188): ABCB1, ABCC1, ABCC6, ABCD1, ABO, ACAT1, ADAM10, ADGRL3, ADORA2A, ADRA1A, ADRA1B, ADRA2A, ADRA2C, ALK, APOL3, APOL4, AR, ARHGAP31, ARNT2, ARRB2, AS3MT, ASL, ATM, ATXN1, BAIAP2, BCHE, BCL11A, BDNF, BLMH, BMERB1, C4B, C8orf48, CADM2, CALY, CAMK2A, CASP9, CCDC34, CD27, CD38, CDH13, CEP20, CES1, CHD6, CHL1, CHN2, CHRNA4, CLOCK, CNR1, CNTFR, CNTN6, CNTNAP2, COMT, CPLX2, CTNND2, CYP19A1, DBH, DCDC1, DCDC2, DCLK1, DDC, DGKH, DPP6, DRD1, DRD2, DRD4, DRD5, EXPH5, FADS1, FADS2, FAS, FBXO33, FLNC, FMR1, FOXP2, FSHB, FTO, GDNF, GHR, GIT1, GNPDA2, GOSR1, GPRC5B, GRM1, GRM5, GRM7, GRM8, GSK3B, HES1, HK1, HKDC1, HLA-DRB1, HNMT, HTR1A, HTR1B, HTR1D, HTR2A, IMMP2L, ITGA11, KCNA4, KCNIP4, KIF18A, LGR4, LIN7A, LRRC7, MAOA, MAP2K5, MARF1, METTL15, MPPED2, MPV17L, MTHFR, MYH11, NCAM1, NDE1, NDUFAF2, NET1, NGF, NKAIN2, NOMO2, NOMO3, NOS1, NPAT, NPSR1, NPY, NR3C1, NR3C2, NTAN1, NTF3, NTM, NTRK2, NUDT3, NXPH1, OPRM1, OXER1, OXT, OXTR, PAGR1, PDCD10, PDLIM1, PDXDC1, PER2, PLEKHB1, PNMT, POGLUT3, PON1, PPM1H, PPP2R2C, PRKG1, PRKN, PTPRD, RBFOX1, RTN4, SELENOP, SEMA3A, SERPINI1, SIM1, SLC1A3, SLC2A3, SLC5A7, SLC6A19, SLC6A2, SLC6A3, SLC6A4, SLC9A9, SLITRK1, SNAP25, SPOCK3, STIP1, STS, STX1A, SYN3, SYP, SYT1, SYT2, TACR1, TACR3, TCERG1L, THRB, TMEM132D, TPH1, TPH2, TRIM31, UNC13C, UPF3B, WDR49, ZBBX, ZNF775, ZNF804A
Column: 13073_2023_1210_MOESM2_ESM.xlsx-TableS9-Attention_deficit_hyperactivity_disorder
Caption: tissue types (including primary cells, tissues, and cell lines) from FANTOM5 project (see https://fantom.gsc.riken.jp/5/datafiles/reprocessed/hg38_v9/basic) [**2**]  Additional file 2: Table S1. Source and information of the CAGE datasets and samples from FANTOM5 project. Table S2. Number of enhancers, promoters and reconstructed EPI in each cell and tissue type. Table S3. Tissue match between the FANTOM5 samples and the cell or tissue types from pcHi-C datasets and GTEx project. Table S4. AUPR scores of the reconstructed EPIs. Table S5. Enhancers with tissue- and stage-specific activity patterns. Table S6. Promoters with tissue- and stage-specific activity patterns. Table S7. Source and information of the GWAS summary statistics used in this study. Table S8. Partitioned LDSC in the CREs of neural cell and tissue types for different brain disorders and behavioral-cognitive phenotypes. Table S9. Collection of known risk genes of 7 different brain disorders. Table S10. Associated genes that were shared between different categories of brain disorders and behavioral-cognitive phenotypes. Table S11. Enriched biological functions of shared associated genes between different categories of brain disorders and behavioral-cognitive phenotypes. Table S12. Spatiotemporal transcriptomic datasets of the human and macaque brains used in this analysis

Genes (645): A1CF, A2M, ABCA1, ABCA12, ABCA2, ABCA7, ABCB1, ABCC2, ABCC8, ABCC9, ABCG1, ABCG4, ABCG5, ACAD8, ACAN, ACAT2, ACE, ACHE, ACO2, ACOT2, ACSL4, ACTA2, ADAM10, ADAM12, ADAM17, ADAM9, ADCYAP1R1, ADORA2A, ADORA2B, ADRA1A, ADRA2A, ADRB1, ADRB2, ADRB3, AGER, AGPAT1, AGT, AHR, AHSG, AKAP8, AKT2, ALB, ALDH18A1, ALDH2, ALOX5, ALOX5AP, ANK3, ANXA8, AP3M1, APBA1, APBB1, APBB1IP, APBB2, APEX1, APH1A, APH1B, APOA1, APOA2, APOA4, APOA5, APOB, APOBEC1, APOBEC2, APOC1, APOC2, APOC3, APOC4, APOD, APOE, APOM, APP, AR, ARID4A, ARID5B, ARL5B, ARMS2, ARSB, ART3, ATF7, ATP6V0A4, ATXN1, AVPR1A, BACE1, BACE2, BAG3, BCAM, BCHE, BCL2, BCL3, BCR, BDNF, BICC1, BIN1, BIRC3, BLMH, C1R, C2, C4A, C4B, CACNB2, CALHM1, CALHM2, CALHM3, CAMK1G, CAMK2G, CAND1, CARD8, CASP3, CASP4, CASP6, CASP8, CAST, CAT, CAV1, CAV3, CBLC, CBS, CCDC134, CCL2, CCL3, CCL5, CCL8, CCNT1, CCR2, CCR5, CD14, CD2AP, CD33, CD36, CD40, CDK5, CDK5R1, CDKN2A, CDX2, CECR2, CELF2, CETP, CFB, CFH, CH25H, CHAT, CHD4, CHRFAM7A, CHRM1, CHRNA2, CHRNA3, CHRNA4, CHRNA6, CHRNA7, CHRNB2, CHRNB4, CHST3, CLCNKB, CLPTM1, CLU, CNTF, COG2, COL11A1, COL25A1, COMT, COX10, COX15, CPE, CR1, CRH, CRHBP, CRP, CSF1, CSK, CSN1S1, CST3, CTNNA3, CTSD, CTSG, CTSS, CXCL1, CXCL10, CXCL12, CXCL8, CYP17A1, CYP19A1, CYP1A1, CYP2C19, CYP2C8, CYP2D6, CYP39A1, CYP46A1, CYP4F3, DAPK1, DBH, DGKB, DHCR24, DKK1, DLD, DLST, DNAJC12, DNAJC28, DNM2, DNMBP, DOP1B, DPYS, DRD3, DRD4, DSC1, DVL1, DYRK1A, EBF3, EBP, ECE1, ECHS1, EFEMP1, EFNA5, EGR2, EIF2AK2, ENPP1, ENPP2, ENTPD7, EPC2, EPHA1, EPHA4, ERCC2, ERCC4, ESR1, ESR2, EVA1C, EXOC3L2, F11R, F13A1, FABP2, FABP4, FADD, FAS, FBP1, FCER1G, FDPS, FGF1, FGL2, FLOT1, FOS, FOXO3, FTSJ3, FYN, GAB2, GAL, GALP, GAPDH, GAPDHS, GBA1, GBP2, GC, GCK, GLO1, GLOD4, GLP1R, GMEB1, GMEB2, GNA11, GNB3, GOLM1, GOT1, GPD1, GRB10, GRB14, GRB2, GRB7, GRIN2B, GRIN3A, GRIN3B, GRN, GSK3B, GSTM1, GSTM3, GSTM4, GSTO1, GSTO2, GSTP1, GSTT1, GSTZ1, GYS1, GYS2, HACD1, HBG2, HECTD2, HFE, HHEX, HIF1A, HK1, HK2, HMGCR, HMGCS1, HMGCS2, HMMR, HMOX1, HMOX2, HNF1B, HNF4A, HPCAL1, HPSE2, HSD11B1, HSD11B2, HSPA1A, HSPA1B, HSPA1L, HSPA5, HSPG2, HTR2A, HTR2C, HTR6, HTRA1, ICAM1, IDE, IFFO1, IFNG, IFT74, IGF1, IGF1R, IL10, IL18, IL1A, IL1B, IL1RN, IL33, IL4, IL6, INPPL1, INS, INSR, IREB2, IRF6, IRS1, KANSL2, KAT6B, KCNJ11, KCNJ6, KCNMA1, KIF11, KIF18B, KLC1, KLF5, KLK1, LAMB1, LCK, LDLR, LHB, LHCGR, LIPA, LIPC, LIPE, LIPF, LMNA, LPA, LPAR5, LPL, LRAT, LRP1, LRP2, LRP3, LRP6, LRP8, LRPAP1, LRRK2, LRRTM3, LSS, LTA, M6PR, MAGI2, MALRD1, MAOA, MAOB, MAPK8IP1, MC2R, MCM3AP, MEF2A, MEFV, MICA, MICB, MIF, MINDY1, MINPP1, MME, MMP1, MMP3, MMP9, MPO, MS4A4A, MS4A4E, MS4A6A, MT-ATP6, MT-ATP8, MT-CO2, MT-CO3, MT-CYB, MT-ND1, MT-ND2, MT-ND3, MT-ND4, MT-ND4L, MT-ND5, MT-ND6, MTFP1, MTHFD1, MTHFD1L, MTHFR, MTR, MYH13, MYH8, NAT1, NAT2, NAXE, NCAM2, NCAPD2, NCOA2, NCSTN, NDST2, NDUFA3, NDUFA6, NDUFA8, NDUFB7, NDUFB8, NDUFS1, NDUFS4, NDUFS7, NECTIN2, NEDD9, NEURL1, NEUROD1, NEUROG3, NFKBIA, NGB, NGF, NGFR, NOS1, NOS2, NOS3, NOTCH4, NPC1, NPC2, NPY, NQO1, NR1H2, NR3C1, NRG1, NTRK1, NTRK2, NUDT1, NUMB, NXPH1, OAT, OGG1, OLIG2, OLR1, OPTN, OTC, PARP1, PAX4, PCDH11X, PCED1B, PCGF5, PCK1, PCK2, PCSK9, PDCD11, PDE3B, PFKM, PGAM1, PGBD1, PHKG2, PICALM, PIK3R1, PIN1, PITRM1, PLA2G1B, PLAT, PLAU, PLCE1, PLCG1, PLG, PMVK, PNLIPRP1, PNMT, POMT1, POMT2, PON1, PON2, PON3, POU2F1, PPARA, PPARD, PPARG, PPARGC1A, PPIL2, PPM1H, PPP1CC, PPP1R10, PPP1R3A, PPP1R3C, PPP2R1A, PPP2R2B, PPP3CB, PRDX6, PRKAA1, PRKAB2, PRND, PRNP, PRUNE2, PSAP, PSEN1, PSEN2, PSENEN, PSMB7, PSMB9, PTEN, PTGS2, PYY, PZP, RASSF4, RELN, REN, RFC1, RFTN1, RGS4, RGS6, RPS15, RPS6KA2, RTN3, RUNX1, RXRA, RXRB, RXRG, S100B, SAMSN1, SAR1A, SCARB1, SCD, SEC24C, SEL1L, SEMA4D, SERPINA1, SERPINA3, SERPINE1, SERPINF2, SFRP5, SGPL1, SGPP1, SH3PXD2A, SIGMAR1, SIRT1, SLC11A1, SLC11A2, SLC18A3, SLC2A2, SLC6A3, SLC6A4, SLIT1, SLK, SMAD3, SNCA, SNCAIP, SNCG, SOAT1, SOD2, SORCS1, SORCS2, SORCS3, SORL1, SORT1, SOS1, SOS2, SREBF1, SRP72, SST, STH, SUPV3L1, SYN3, TACR2, TANC2, TANK, TAP1, TAP2, TAPBPL, TARDBP, TBP, TCF7L2, TCN1, TCN2, TET1, TF, TFAM, TFCP2, TGFB1, TGM4, THRA, TIMP1, TLL2, TLR4, TM4SF5, TMC5, TMED8, TMEM132C, TMEM63C, TMPRSS15, TNF, TNFRSF14, TNFRSF1A, TNFRSF1B, TNFRSF4, TNFRSF8, TNK1, TNMD, TOMM40, TP53, TP63, TP73, TPH1, TRAF2, TRAK2, TREM2, TRPC4AP, TSPAN15, TTR, TUBB, UBD, UBE2D1, UBE2I, UBQLN1, UCHL1, UCP2, USF1, USF2, VCL, VCP, VDR, VEGFA, VLDLR, VPS26A, VPS35, WHRN, WNT8B, WRN, WWC1, XRCC1, YWHAZ, ZNF202, ZNF292, ZWINT
Column: 13073_2023_1210_MOESM2_ESM.xlsx-TableS9-Alzheimer_s_Disease

Genes (251): ABCB1, ABI3BP, ACE, ACP1, ACSM1, ADCY5, ADCY7, ADRA1A, ADRB3, AKAP8, ANPEP, APAF1, APRT, ARRB1, ARSA, ARTN, ATP7B, AVP, BCL9, BCR, BDKRB2, BDNF, BMP7, CACNA1C, CAMK2A, CAT, CC2D1A, CCKAR, CCL2, CCL24, CCND1, CD34, CDH7, CDKN2A, CHRM3, CLOCK, CMYA5, CNP, CNR1, CNTNAP2, COMT, CREB1, CREM, CRH, CRHBP, CRHR1, CRP, CRYZ, CSF2RB, CSNK1D, CTLA4, CTNND2, CUX1, CXCL10, CYP2C19, CYP2C9, CYP2D6, DAOA, DBH, DCANP1, DDC, DDIT4, DEAF1, DISC1, DLG2, DLG3, DLG4, DRD2, DRD3, DRD4, DTNBP1, EDEM1, EDN1, EGF, EGFR, EHD3, EIF4B, EMP1, ENPEP, ERBB3, ESR2, FAAH, FGFR1, FKBP4, FKBP5, FMR1, FOS, FOXD3, FOXP2, FREM3, GABBR2, GAD1, GALR2, GCH1, GDE1, GDNF, GFAP, GJA1, GLT8D1, GMIP, GNB1L, GNB3, GPRC5D, GRIA2, GRIA4, GRIK4, GRK5, GRM5, GRM7, GSK3B, HDAC5, HIF1A, HLF, HOMER1, HP, HPSE, HSP90AA1, HSPA12A, HSPA1A, HSPA1B, HSPA1L, HSPA4, HTR1A, HTR1B, HTR2A, HTR2C, HTR3A, HTR3B, IFNA1, IFNG, IFNL3, IKBKE, IL10, IL11, IL19, IL1B, IL20, IL24, IL2RA, IL6, IRF7, ITIH1, KALRN, KDR, KMO, KPNA3, KYAT1, KYAT3, KYNU, LDHA, LEP, LHPP, LRP1, LRP8, LSAMP, LTA, M6PR, MAOA, MAOB, MAP2, MAP2K1, MCTP2, MDGA1, MDM4, MED12, MMP8, MORC1, MTHFR, MTOR, MYT1L, NCAM1, NDUFV1, NDUFV2, NEFL, NELL1, NPAS3, NPY, NR3C1, NR3C2, NR4A2, NTF3, NTM, NTRK2, NTRK3, OAS2, OXT, OXTR, PAWR, PCLO, PCNT, PDE11A, PDLIM5, PDYN, PEA15, PEX19, PFKFB3, PINK1, PLCB1, PLG, POU3F1, PRIMA1, PRKCB, PROK2, PROM1, PSMB4, PTGS2, PTPRR, PTX3, QKI, RAPGEF5, RAPH1, REEP5, RELN, REST, RNF41, S100A10, S100B, SAT1, SEC24C, SERPINE1, SGK1, SLC17A6, SLC1A6, SLC5A7, SLC6A13, SLC6A15, SLC6A2, SLC6A4, SLIT3, SOX9, SRRT, SST, SSTR5, TBX21, TDO2, TEF, TERT, TFCP2, TH, TLR7, TNF, TOMM40, TPH1, TPH2, TYK2, UCN3, USP46, VAMP2, VEGFA, VIP, ZBTB16
Column: 13073_2023_1210_MOESM2_ESM.xlsx-TableS9-Depression

Genes (948): AANAT, ABAT, ABCA13, ABCB1, ACE, ACOX1, ACP1, ACSL4, ACSL6, ACSM1, ADA, ADAM12, ADCYAP1, ADH1B, ADORA2A, ADRA1A, ADRA2A, ADSL, ADSS2, AGAP1, AGER, AGPAT1, AGT, AHCY, AHI1, AIF1, AK1, AKR1D1, AKT1, ALDH1A1, ALDH1A2, ALDH1A3, ALDH3B1, ALDH5A1, ALK, ALOX12, AMACR, ANK3, ANKK1, ANKRD12, AP3B1, AP3B2, AP3D1, AP3M1, AP3M2, APC, APOD, APOE, APOL1, APOL2, APOL3, APOL4, APOL5, APOL6, APP, AQP4, AR, ARHGAP18, ARHGAP21, ARHGEF10, ARMC3, ARRB2, ARSA, ARVCF, ASCL1, ASPM, ASTN1, ATE1, ATF4, ATF5, ATF6B, ATG9B, ATM, ATN1, ATP2B2, ATP6V1G2, ATXN1, ATXN3, AZIN1, BAG3, BAK1, BASP1, BCL2L11, BCL2L13, BDNF, BHLHE41, BIK, BIN3, BLOC1S1, BLOC1S2, BLOC1S3, BLOC1S4, BLOC1S5, BLOC1S6, BMAL1, BMAL2, BMP6, BPIFA1, BRCA2, BRD1, BSG, BTBD9, C10orf120, C1QTNF3, C1QTNF6, C1orf198, C3, C4A, C4B, C6, CABIN1, CACNA1A, CACNA1C, CACNA1F, CALCA, CALM1, CALY, CANX, CAP2, CAPZA2, CARTPT, CASP10, CBS, CCDC60, CCK, CCKAR, CCKBR, CCL2, CCR3, CCR5, CD14, CD3D, CD4, CD48, CDC42SE2, CDC45, CDK5, CECR2, CELF5, CELSR1, CFB, CFLAR, CHAT, CHGA, CHGB, CHI3L1, CHL1, CHN2, CHODL, CHRFAM7A, CHRM1, CHRM5, CHRNA2, CHRNA3, CHRNA4, CHRNA5, CHRNA7, CHRNB2, CHRNB3, CIT, CLDN10, CLDN11, CLDN14, CLDN5, CLINT1, CLOCK, CLTCL1, CLU, CMYA5, CNP, CNR1, CNTF, CNTN1, CNTN2, COG2, COMT, COX6A1, CPLX1, CPLX2, CPXM2, CRP, CRY2, CSF2RA, CSF2RB, CSNK1D, CSNK1E, CSNK2A1, CSPG5, CTLA4, CTNNA1, CTNNA2, CYP1A2, CYP21A2, CYP26B1, CYP26C1, CYP2C18, CYP2D6, CYP2E1, CYP3A4, CYP3A5, CYP4F8, DAAM1, DAAM2, DAO, DAOA, DBH, DBI, DBP, DCDC2, DDC, DDO, DDR1, DGCR2, DGCR6, DGCR6L, DGCR8, DGKH, DISC1, DKK1, DKK4, DLG1, DLG4, DLGAP1, DLX1, DNMT3B, DPM1, DPYSL2, DRD1, DRD2, DRD3, DRD4, DRD5, DTNBP1, DUSP6, DYM, DYNC1I2, DYNLL1, EBF3, EEF1E1, EFNB2, EGF, EGFR, EGLN1, EGR1, EGR2, EGR3, EGR4, EHMT2, EIF2B1, EIF2B2, EIF2B3, EIF2B4, EIF2B5, ENKUR, ENO1, ENO2, ENTPD4, EPHA6, ERBB2, ERBB3, ERBB4, ESD, ESR1, ESR2, ESS2, FAAH, FABP3, FABP7, FAM3B, FAM8A1, FBP1, FCRL3, FEZ1, FGA, FGF1, FGF14, FGF18, FGF2, FGF20, FGF22, FGFBP1, FGFR1, FGFR2, FGFR3, FGFR4, FKBP1A, FKBP5, FLNB, FMO3, FN1, FOXP2, FXN, FXYD1, FXYD2, FXYD5, FXYD6, FYN, FZD3, FZD4, GABBR1, GABRA1, GABRA2, GABRA5, GABRA6, GABRB2, GABRE, GABRG2, GABRP, GAD1, GAD2, GAL3ST1, GALC, GAP43, GAPDH, GAS2L1, GATC, GC, GCLM, GDNF, GFAP, GFRA1, GFRA2, GFRA3, GFRA4, GH1, GJA5, GJA8, GJA9, GJC2, GLS, GLUL, GMPR, GNAL, GNAO1, GNAS, GNAZ, GNB1L, GNB3, GNPAT, GNRH1, GOT2, GP6, GPC6, GPM6A, GPR158, GPR78, GPX1, GRB2, GRIA1, GRIA2, GRIA3, GRIA4, GRID1, GRIK1, GRIK2, GRIK3, GRIK4, GRIK5, GRIN1, GRIN2A, GRIN2B, GRIN2C, GRIN2D, GRIN3A, GRIP1, GRK3, GRM2, GRM3, GRM4, GRM5, GRM7, GRM8, GSC2, GSK3B, GSN, GSS, GSTM1, GSTO1, GSTP1, GSTT1, GSTT2, GTF2H4, H2AC12, H2BC11, HAL, HAT1, HCAR2, HDAC10, HDAC3, HDAC4, HIRA, HK1, HMBS, HMX3, HNMT, HOMER1, HOMER2, HOMER3, HORMAD2, HP, HRH1, HRH2, HS3ST2, HS6ST3, HSD17B7, HSPA12A, HSPA1A, HSPA1B, HSPA1L, HSPA5, HTR1A, HTR1B, HTR1D, HTR2A, HTR2C, HTR3A, HTR3B, HTR3C, HTR3D, HTR3E, HTR4, HTR5A, HTR6, HTR7, HTT, HYCC2, ICAM1, IFNG, IFT54, IGF1, IGF1R, IGF2, IGFBP3, IL10, IL10RA, IL12A, IL12B, IL17RA, IL18, IL18BP, IL18R1, IL18RAP, IL1A, IL1B, IL1RN, IL2, IL2RB, IL3, IL3RA, IL4, IL4R, IL6, IL6R, IL9, IMPA2, INA, INPP1, INPP4A, INPP4B, INPP5A, INPP5D, INPP5J, INPPL1, INS, IPO5, IRS1, ITGA3, JAG1, JAG2, JARID2, KCNH1, KCNH2, KCNH5, KCNJ10, KCNN3, KIAA1217, KIF13A, KIF17, KIF2A, KIF5A, KLF5, KLF6, KLK8, KMO, KPNA3, KREMEN1, L1CAM, LDLRAD4, LGI1, LHPP, LIF, LMOD1, LMX1A, LMX1B, LSAMP, LSM2, LST1, LTA, LTB, MAG, MAGEL2, MAGI1, MAGI2, MAGI3, MAL, MANBA, MAOA, MAOB, MAP1A, MAP4, MAP6, MAPK14, MAPK8IP2, MAPT, MAT1A, MBP, MC5R, MCHR1, MCHR2, MCTP2, MDGA1, MDH1, MED12, MED15, MEGF10, MET, MFRP, MICB, MIF, MITF, MLC1, MLLT10, MMP3, MMP9, MOBP, MOG, MOV10L1, MPPED1, MPZ, MPZL1, MRPL38, MSRA, MSRB2, MT-ATP6, MT-ATP8, MT-CO3, MT-CYB, MT-ND1, MT-ND2, MT-ND3, MT-ND4, MT-ND4L, MT-ND5, MTHFD1, MTHFR, MTR, MYB, MYH9, MYLIP, MYO18B, MYO9B, MYOZ1, MYT1, NAGS, NALCN, NAT1, NCAM1, NCOA7, NCR3, NCSTN, NDE1, NDEL1, NDRG1, NDUFV2, NEFL, NEFM, NEU4, NEUROG1, NFIL3, NFKBIL1, NGF, NGFR, NOS1, NOS1AP, NOS3, NOTCH1, NOTCH2, NOTCH3, NOTCH4, NPAS2, NPAS3, NPSR1, NPTN, NPY, NQO1, NQO2, NR1D1, NR2E1, NR3C1, NR3C2, NR4A1, NR4A2, NR4A3, NRG1, NRG2, NRG3, NRG4, NRGN, NRN1, NRXN1, NRXN3, NTF3, NTNG1, NTNG2, NTRK2, NTRK3, NTS, NTSR1, NUMBL, NUP153, OGG1, OLIG2, OMG, OPCML, OPRM1, OXT, OXTR, P2RX7, PADI2, PADI4, PAFAH1B1, PAH, PAICS, PALB2, PANX2, PAWR, PAX3, PAX6, PCDH11X, PCDH11Y, PCDH8, PCDHGC3, PCK1, PCK2, PCM1, PCNT, PDE4B, PDE4D, PDE7B, PDGFB, PDGFRA, PDGFRB, PDLIM2, PDLIM5, PDYN, PEA15, PEBP4, PEMT, PENK, PER1, PER2, PER3, PGAM1, PGBD1, PGD, PHF21B, PHGDH, PHOX2B, PI4K2B, PI4KA, PI4KB, PICALM, PICK1, PIK3C2A, PIK3C2B, PIK3C2G, PIK3C3, PIK3CB, PIK3CD, PIK3CG, PIK3R1, PIK3R2, PIK3R3, PIK3R4, PIP4K2A, PIP4K2B, PIP5K1A, PIP5K1B, PIP5K1C, PITX3, PIWIL2, PLA2G1B, PLA2G4A, PLA2G4B, PLA2G4C, PLA2G4D, PLA2G6, PLA2G7, PLAA, PLCB1, PLCB3, PLCE1, PLCG1, PLLP, PLP1, PLPP4, PLXNA2, PMCH, PMP22, PNOC, PNPLA8, PNPO, POM121L2, PON1, POU3F1, PPARA, PPARD, PPARG, PPIL2, PPM1F, PPP1R11, PPP1R1B, PPP2R2B, PPP3CA, PPP3CB, PPP3CC, PPP3R1, PPP3R2, PRKCA, PRKCG, PRNP, PRODH, PROZ, PRRC2A, PRSS16, PRX, PSAP, PSEN1, PSEN2, PTAR1, PTEN, PTGDS, PTGFRN, PTGS1, PTGS2, PTPRZ1, QKI, RANBP1, RAPGEF6, RASL10A, RBFOX2, RBM24, RBP1, RELA, RELN, RET, RGS10, RGS4, RGS9, RHO, RORB, RPGRIP1L, RPP21, RSRC1, RTN4, RTN4R, RUNX1, RXRB, RYR3, S100B, SACK1F, SAT1, SCGB1A1, SCRT2, SELENBP1, SEMA3A, SEMA3D, SEPSECS, SERPINA1, SERPINA3, SEZ6L, SFRP1, SH2D1B, SHANK3, SHISA5, SHMT1, SIGMAR1, SIL1, SIPA1L3, SIRT1, SIRT5, SLC12A6, SLC15A1, SLC17A6, SLC17A7, SLC18A1, SLC18A2, SLC1A1, SLC1A2, SLC1A3, SLC1A4, SLC1A5, SLC1A6, SLC22A4, SLC24A5, SLC25A1, SLC25A12, SLC25A14, SLC25A27, SLC35B3, SLC39A14, SLC44A4, SLC6A2, SLC6A3, SLC6A4, SLC6A5, SLC6A9, SLIT3, SMARCA2, SMARCC1, SNAP25, SNAP29, SNAPIN, SNCG, SOD2, SORBS3, SOX10, SP4, SPARCL1, SPP1, SPTAN1, SRD5A1, SRD5A2, SREBF1, SREBF2, SRR, SST, ST13, ST6GAL2, ST8SIA2, ST8SIA4, STK24, STK4, STX1A, STX7, SULT4A1, SULT6B1, SYN2, SYN3, SYNGAP1, SYNGR1, SYNJ1, SYP, SYT11, TAAR1, TAAR2, TAAR5, TAAR6, TAAR9, TACC2, TACR3, TAFA5, TAP2, TBP, TBX1, TCERG1L, TCF4, TCP1, TDO2, TECR, TEX264, TF, TFAP2A, TFAP2B, TFRC, TGFBR2, TGM2, TH, TIMELESS, TIMM17A, TIMP3, TMEM108, TNF, TNFRSF1B, TNXB, TP53, TPH1, TPH2, TPP2, TREM2, TRMT2A, TSC2, TSKU, TSNAX, TSPAN8, TSPO, TTC13, TTR, TUBA1A, TUBA8, TXNDC5, TXNRD2, TYR, TYROBP, TYRP1, UBE2L3, UCP2, UFD1, UGT1A1, UGT8, UHMK1, UHRF1, UNC5C, USP46, VAMP2, VDR, VGF, VIPR1, VIPR2, VLDLR, WDPCP, WFS1, WNT2, WNT2B, WNT5A, WNT7B, WNT8A, WWC1, XBP1, XRCC1, YWHAB, YWHAE, YWHAG, YWHAH, YWHAZ, ZBED4, ZBTB20, ZBTB9, ZCCHC4, ZDHHC8, ZIC2, ZNF181, ZNF365, ZNF471, ZNF490, ZNF74, ZNF804A, ZNF831
Column: 13073_2023_1210_MOESM2_ESM.xlsx-TableS9-Schizophrenia

Genes (734): A2M, ABCA3, ABCA5, ABCB1, ACACA, ACE, ACOT11, ACSL6, ADAMTS15, ADAMTS16, ADAMTS17, ADAMTS2, ADCYAP1, ADCYAP1R1, ADH1B, ADH1C, ADH4, ADORA2A, AFF2, AGBL4, AGPAT4, AKR1A1, AKT1, ALG10B, ALKAL1, ALLC, ANGPT2, ANK2, ANKK1, AP3B1, APAF1, APOB, APOE, ARHGAP27, ARNT, ASCL1, ATG16L1, ATN1, ATP13A2, ATP6V0B, ATR, ATXN1, ATXN10, ATXN2, ATXN3, AXIN1, B2M, BAD, BAX, BCHE, BCL2, BDNF, BIN3, BMPR1B, BORCS7, BSND, BST1, BTBD9, C2, C4A, C4B, C7orf57, C8A, C9, CACNA1A, CALB1, CALB2, CALCA, CALR, CAMK1D, CANX, CAPN2, CAPN8, CARMIL1, CASP3, CASP6, CASP8, CASP9, CAST, CAT, CAV1, CCAR1, CCAR2, CCDC149, CCK, CCKAR, CCKBR, CCL2, CCL5, CCNY, CCR2, CCR5, CCSER1, CD14, CDC20, CDC27, CDC42, CDCP1, CDCP2, CDH2, CDH6, CDIN1, CDK5R1, CDKN2C, CDNF, CECR2, CEP85, CFB, CHI3L2, CHRNA3, CHRNA4, CHRNA5, CHRNA7, CIMAP2, CLU, CMPK1, CMTM7, CMTM8, CNNM2, CNOT1, CNR1, CNTF, CNTLN, COA7, COL19A1, COL2A1, COLGALT2, COMT, CP, CPAMD8, CPAP, CPLX1, CPT2, CR1, CR2, CREB1, CREM, CRHBP, CRHR1, CSMD1, CSNK1A1, CSNK2A1, CSNK2A2, CSNK2B, CTPS1, CTSB, CTSD, CTSF, CTSH, CTSL, CUL2, CXCL8, CXCR4, CXXC1, CYB5R5, CYP17A1, CYP19A1, CYP1A1, CYP1A2, CYP1B1, CYP2C19, CYP2C9, CYP2D6, CYP2E1, CYP4B1, CYP4X1, CYP4Z1, DAB1, DAP, DAPK1, DBF4B, DBH, DCC, DCLK3, DCTN1, DDC, DDOST, DECR1, DEFB115, DGKD, DGKQ, DHCR24, DIO1, DLD, DLG2, DLST, DMAP1, DMBX1, DNAH11, DNAJA1, DOCK5, DRD1, DRD2, DRD3, DRD4, DRD5, ECHDC2, EDEM1, EFNA5, EIF2B3, EIF4E1B, EIF4EBP2, ELAVL4, EMX1, EN1, EN2, ENOX1, EPHA4, EPHB1, EPHB2, EPHX1, EPHX2, EPS15, ERI3, ESR1, ESR2, ETV6, EXO5, FA2H, FABP7, FADS1, FADS2, FADS3, FAF1, FAH, FAM13A, FAM194C, FAM47E, FARP1, FBXO7, FCER2, FER, FGF12, FGF2, FGF20, FGGY, FLACC1, FLT1, FMR1, FOXJ3, FPR3, FRMD4A, FRMD5, FTH1, FTL, FTMT, FXN, FYB2, FYN, GABARAPL2, GAK, GALNT18, GALNT3, GAP43, GATA2, GBA1, GBF1, GCH1, GIGYF2, GLA, GLIS1, GLO1, GLUD2, GM2A, GNAI3, GPATCH2, GPBP1L1, GPC6, GPNMB, GPR107, GPR37, GPRIN3, GPX7, GRIN1, GRIN2A, GRIN2B, GRIP1, GRK2, GRK3, GRK5, GRK6, GRN, GSK3B, GSTA4, GSTM1, GSTM3, GSTO1, GSTO2, GSTP1, GSTT1, GSTZ1, GUCA2B, H1-2, HDAC6, HDAC7, HFE, HIVEP3, HLA-A, HLA-B, HLA-C, HLA-DQA1, HLA-DQA2, HLA-DQB1, HLA-DQB2, HLA-DRA, HLA-DRB1, HLA-DRB5, HLCS, HMOX1, HNMT, HP, HPCAL4, HPX, HRH2, HS1BP3, HS3ST1, HSP90AA1, HSPA1A, HSPA1B, HSPA1L, HSPA5, HSPA8, HSPA9, HTR2A, HTR6, HTRA1, HTRA2, HYI, HYKK, ICAM1, IDE, IFNG, IFNGR2, IFTAP, IGF2, IL10, IL18, IL1A, IL1B, IL1RN, IL2, IL2RA, IL4, IL6, INS, INS-IGF2, IPO13, IRAG2, IREB2, ITGA8, ITGB2, ITGB3, JCAD, JUN, KANK1, KANSL1, KCNA5, KCNH1, KCNJ6, KCNN3, KCNQ4, KDM4A, KEAP1, KIAA2013, KIF11, KIF2C, KIFBP, KLC1, KTI12, LAMP1, LBH, LDLRAD1, LEKR1, LIMA1, LINGO1, LINGO2, LMX1A, LMX1B, LOXL3, LRP1, LRP8, LRRC41, LRRC42, LRRC4C, LRRK1, LRRK2, LSM14B, LTBP1, LTF, LURAP1, MAOA, MAOB, MAP1LC3B, MAP2K5, MAP2K6, MAP3K14, MAP3K20, MAST2, MC1R, MCC, MCCC1, MCFD2, MDGA2, MED13, MEIS1, MFAP1, MFAP2, MGST2, MICAL2, MICU1, MKNK1, MKNK2, MMP1, MMP3, MMRN1, MMRN2, MN1, MRAS, MROH7, MRPL37, MT-ATP6, MT-ATP8, MT-CO2, MT-CO3, MT-CYB, MT-ND1, MT-ND2, MT-ND3, MT-ND4, MT-ND5, MT-ND6, MTARC1, MTHFD1, MTHFR, MTIF3, MTR, MTRR, MTX1, MUC19, MYEOV, MYSM1, NAGLU, NAT1, NAT2, NAV2, NBN, NCAM1, NDC1, NDFIP2, NDRG4, NDUFA1, NDUFA10, NDUFA6, NDUFA7, NDUFA8, NDUFB4, NDUFB7, NDUFB8, NDUFB9, NDUFS1, NDUFS2, NDUFS4, NDUFS7, NDUFS8, NDUFV2, NEDD9, NEFL, NEGR1, NEUROD4, NFE2L2, NFIA, NFKB1, NFYC, NGF, NMT2, NOD2, NOS1, NOS2, NOS3, NPAS3, NPS, NQO1, NQO2, NR1H2, NR4A2, NRDC, NSF, NTNG1, NUCKS1, NUDT1, OGDH, OGG1, OSBP2, OSBPL9, OTX2, P4HB, PACRG, PAK4, PAK5, PANK2, PAPPA, PARK7, PARP1, PARS2, PASD1, PCGF3, PCSK9, PDGFD, PDIA3, PDXK, PGGHG, PHACTR1, PHACTR2, PHOX2A, PHOX2B, PICALM, PIK3R3, PINK1, PITX3, PKD1L1, PLA2G6, PLA2G7, PLCB4, PLEKHM1, PLPP3, PLS1, PLXNA2, PLXNC1, PM20D1, PODN, POLG, POMC, PON1, PON2, POU6F2, PPARGC1A, PPIH, PPIP5K1, PPM1L, PPP1R3B, PPP2R2B, PPP3CA, PRDM2, PRKAA2, PRKCG, PRKCZ, PRKN, PRLR, PRNP, PRTFDC1, PRUNE2, PSMA7, PSMC4, PTGS2, PTN, PTPRF, RAB29, RAB3B, RAB6A, RAC2, RAP1A, RBFOX1, RBFOX3, RBMS3, RCOR1, REC114, RET, RFX4, RGS7, RIC3, RIMS1, RIMS3, RIT2, RNF11, RNF114, RNF220, RNF41, RORA, RPL38, RRAS2, RUNX1, RXFP1, SAG, SCD, SCMH1, SCN2A, SCNN1A, SCP2, SEC61A1, SEC61A2, SEC61G, SEMA3E, SEMA5A, SEMA6D, SERPINA3, SERPINB5, SERPING1, SETD1A, SHE, SHH, SHISAL2A, SIAH2, SKA1, SLC11A2, SLC18A2, SLC1A7, SLC22A1, SLC22A2, SLC22A3, SLC2A13, SLC35E3, SLC38A1, SLC41A1, SLC43A2, SLC45A3, SLC5A9, SLC60A1, SLC6A3, SLC6A4, SLC6A9, SLC9D1, SLFNL1, SLIT3, SMAD5, SNCA, SNCAIP, SNCB, SNCG, SND1, SNTG1, SOD2, SP2, SPATA21, SPATA6, SPNS2, SPPL2C, SPR, SS18L1, SSBP3, ST3GAL3, STAP1, STIL, STK3, STK39, STOX1, STX8, SUMO2, SUN3, SUSD2, SYN3, SZT2, TACC2, TACR1, TACSTD2, TASP1, TBP, TCEANC2, TCF12, TDRD10, TESK2, TF, TFAM, TFB1M, TFB2M, TFRC, TGFA, TGFB1, TGFB2, TGM7, TH, THAP12, THSD7A, TMEM108, TMEM175, TMEM53, TMEM59, TMEM61, TMEM92, TMPRSS12, TMPRSS13, TMT1A, TNF, TNFRSF1A, TOR1A, TPRG1, TRAPPC4, TRIO, TRIP12, TRMO, TSPAN5, TTC22, TTC39A, TTC4, TUSC1, TUT4, TXNDC12, TYR, UBASH3B, UBE2L3, UBQLN1, UCHL1, UGGT1, ULK2, UNC5C, UQCRH, USP24, USP40, VCP, VDR, VEGFA, VIPR1, VPS41, WBP1L, WFS1, WNK1, WNT3, XIRP2, YIPF1, YWHAH, ZBED11, ZC3HAV1, ZFP3, ZFR2, ZFYVE9, ZMAT3, ZNF280D, ZNF423, ZNF615, ZNF691, ZNF804B, ZSWIM5, ZSWIM6, ZYG11A, ZYG11B
Column: 13073_2023_1210_MOESM2_ESM.xlsx-TableS9-Parkinson_s_Disease

Paper: PMC10364416 (part 1 of 2)
